Paper: PMC5429352
Gene lists read by software from the paper's tables and supplementary files (Rummagene). Names were converted to human gene symbols, whatever the organism studied; row order is not kept.

Column: 592_2017_985_MOESM1_ESM.docx-0-Gene; 592_2017_985_MOESM1_ESM.docx-2-Gene
Caption: Supplementary material 1 (DOCX 32 kb)
Genes (20): EIF4E, RELA, MKNK2, EGFR, IRS2, PIK3CD, IGF1R, RAF1, MTOR, CKS2, NR4A3, MKNK1, PAK1, GDF5, CDK1, SMARCD1, SNCA, PAX6, MAPKAP1, KLF4

Column: 592_2017_985_MOESM1_ESM.docx-1-Gene; 592_2017_985_MOESM1_ESM.docx-3-Gene
Caption: Supplementary material 1 (DOCX 32 kb)
Genes (21): PIK3CD, EGFR, KLF4, RELA, MTOR, MKNK1, SNCA, SGK1, MKNK2, EIF4E, RAF1, NR4A3, CKS2, IGF1R, IRS2, PAK1, PAX6, GDF5, SMARCD1, MAPKAP1, CDK1
